Paper: PMC4369848
Gene lists read by software from the paper's tables and supplementary files (Rummagene). Names were converted to human gene symbols, whatever the organism studied; row order is not kept.

Column: 1128-2460-33-119.nxml--Disease_type
Caption: from absent to reduced, depending on the integrity of the SG complex (Fig. 2, **Table 1**)  Clinical and experimental data in different types of LGMDSarcoglycanopathiesLGMD2CLGMD2DLGMD2ELGMD2FOther types of LGMDLGMD1CLGMD2ALGMD2B
Genes (6): CAPN3, CAV3, DYSF, SGCA, SGCB, SGCG
